Paper: PMC4063566
Gene lists read by software from the paper's tables and supplementary files (Rummagene). Names were converted to human gene symbols, whatever the organism studied; row order is not kept.

Column: ol-08-01-0218.nxml--hsa-let-7a
Caption: a large list of target genes were confirmed to be associated with oral cancer (**Table II**)  Target genes of differentially expressed miRNAABCC5ADRB2BDNFCD28CDC25ACYP26B1FGF2FGFR1HOXA10MYBPLAG1SMAD3SMAD7TGFBR3WWP1
Genes (18): ADRB2, CASP3, CDC25A, ABCC5, COL1A1, IGF1R, FASLG, IGF2BP3, ERCC6, IL10, SENP5, CCR7, HOXA9, KRAS, PAK1, IKBKE, HMGA2, HOXA1

Column: ol-08-01-0218.nxml--hsa-let-7f
Genes (15): ABCC5, CCR7, CASP3, COL1A1, IGF2BP3, IKBKE, HMGA2, ERCC6, IL10, SENP5, HOXA9, HOXA1, ADRB2, IGF1R, CDC25A

Column: ol-08-01-0218.nxml--hsa-miR-15a
Genes (20): HMGA2, BDNF, CYP26B1, WWP1, FGFR1, CD28, SMAD7, ABCC5, ADRB2, PDCD4, HOXA10, TGFBR3, CDC25A, PLAG1, PIM1, IGF2R, CCND1, MYB, SMAD3, FGF2

Column: ol-08-01-0218.nxml--hsa-miR-15b
Genes (19): HOXA10, PLAG1, CD28, TGFBR3, PIM1, MYB, WWP1, FGFR1, ABCC5, CCND1, SMAD7, CDC25A, CYP26B1, FGF2, SMAD3, PDCD4, ADRB2, BDNF, BCL2

Column: ol-08-01-0218.nxml--hsa-miR-21
Genes (7): PDCD4, SMAD7, WWP1, STAT3, SOX2, CDC25A, PLAG1

Column: ol-08-01-0218.nxml--hsa-miR-26b
Genes (12): ATM, PIM1, SMAD4, HOXA9, HMGA2, SENP5, HOXA5, PTEN, CDK6, APC, MAP2, GSK3B

Column: ol-08-01-0218.nxml--hsa-miR-27a
Genes (11): CYP1B1, ING5, SFRP1, KRAS, HOXA10, BMI1, MSI1, PLAG1, EGFR, CD44, CD28

Column: ol-08-01-0218.nxml--hsa-miR-96
Genes (8): CAV1, PAK1, RAC1, ZIC2, HOXA5, SMAD7, KRAS, MTMR3

Column: ol-08-01-0218.nxml--hsa-miR-424
Genes (15): PLAG1, CYP26B1, SMAD7, ADRB2, WWP1, BDNF, CD28, FGFR1, TGFBR3, HOXA10, CDC25A, ABCC5, FGF2, MYB, SMAD3
